Paper: PMC7689163
Gene lists read by software from the paper's tables and supplementary files (Rummagene). Names were converted to human gene symbols, whatever the organism studied; row order is not kept.

Column: mmc4.xlsx-Cluster1vs2-HNF4A_NS
Caption: a cell cycle inhibitor through binding to E2Fs, expressed prior to upregulation of E2fs (**Table S4**)  Table S4. List of Pathways Associated with Cluster Specific Genes, Related to Figure S3 and Table 1
Genes (86): ABHD10, AHSA1, ALCAM, AMACR, ANAPC10, AVPI1, BACE1, BCKDHA, BCL6, BCS1L, BTG1, CAP1, CDC42EP3, CHRNB2, COA4, CRIPT, CROT, CYP4F3, DDX18, DIP2A, DNAJB4, DPM1, DUSP19, DYNC2LI1, EDEM3, EIF1AD, ERLIN1, ETFDH, FAM216A, FARSB, FEN1, FH, FOXRED1, FURIN, G6PD, GSTM4, GUCY2C, HIRIP3, HPS6, HTRA2, IL11RA, KBTBD7, KCNJ12, LIMS1, LRSAM1, LYRM4, MLH1, MRPS15, MTHFD1, MTTP, NDUFS1, NOC3L, NPM1, NSA2, NUAK2, OTUD6B, PDCD10, PEF1, PELO, PNPO, POFUT4, PRKAB1, PROM1, PSMA2, PSMB5, PSMC4, PTK2, RABEPK, RBM28, RSL24D1, SAMHD1, SAP30BP, SERTAD3, SMC2, SSBP1, STAMBP, STX17, SUPT16H, TBC1D15, THOC3, UCHL3, USP36, USPL1, UTP3, VMP1, ZC3H10

Column: mmc4.xlsx-Cluster1vs2-MAP4K4_NS
Genes (9): ALDH4A1, ALG14, CHPT1, DHODH, H6PD, NDUFS1, PHYH, PON2, PTGES

Column: mmc4.xlsx-Cluster1vs2-NR3C1_NS
Genes (30): ATG4B, ATXN1, BCKDHA, BCL2L2, BCL6, BIN1, BTG1, CDC42EP3, CKS1B, DEGS1, G6PD, GRIN2C, H6PD, IER2, MKNK2, MTHFD1, NMT1, PIGR, PPP1R15A, PPP1R21, PPP2R1B, SAP30BP, ST3GAL3, TIPARP, TNFRSF12A, TNFRSF21, TRAF3, WDR31, ZNF346, ZNF704

Column: mmc4.xlsx-Cluster1vs2-NRG2_NS
Genes (6): BIN1, FOSB, GRIN2C, HES1, IER2, NR4A1

Column: mmc4.xlsx-Cluster2vs3-TBX2_NS
Genes (11): ASF1B, CDKN2C, CDT1, CKS1B, DNMT1, EZH2, MCM2, MCM4, MCM5, RBL1, SMC2

Column: mmc4.xlsx-Cluster2vs3-RUVBL2_NS
Genes (5): CDKN2C, MCM4, PCNA, RBL1, TP53

Column: mmc4.xlsx-Cluster2vs3-HDAC1_NS
Genes (18): ANGPT2, CCNE2, CDT1, DUSP1, E2F2, FOS, GSTP1, MAD1L1, MCM5, MEF2C, NFATC1, PDGFA, RBL1, SNAI2, STX1A, TP53, TYMS, UHRF1

Column: mmc4.xlsx-Cluster2vs3-TP53_3_773
Genes (260): ABCC2, ACTB, ADA, AKT3, ALDH1A3, ALDOA, APP, ARHGEF4, ARL6IP1, ARRB1, ARRB2, ASF1B, ATAD2, ATL3, AURKA, AURKB, BCL2L11, BIK, BOK, BRCA2, BTG1, BUB1B, CALU, CARD10, CARHSP1, CASP3, CCNA2, CCNB1, CCNB2, CCNE1, CCNE2, CCNF, CD81, CDC20, CDC25B, CDC34, CDC6, CDC7, CDK1, CDK2, CDKN1A, CDKN2D, CDT1, CFLAR, CHEK1, CKAP2, CKS1B, CKS2, CLIC4, CMBL, COQ4, CSRP1, CTIF, DBF4, DCK, DDIAS, DDIT3, DDIT4L, DEK, DHFR, DLGAP5, DNAJC11, DNMT1, DNMT3A, DSTN, DTYMK, DUSP1, DUT, E2F1, E2F2, E2F5, EBAG9, EGR2, EIF2B1, ELK4, EZH2, FAM3C, FANCI, FAT1, FBL, FDFT1, FDXR, FEN1, FIGNL1, FKBP1B, FOS, FOXM1, FXYD3, GABPA, GADD45B, GAPDH, GATM, GLS2, GMNN, GPD1, GPR157, GPR160, GPX3, GRB2, GSN, GSR, GSTP1, GTSE1, H2AX, H2AZ1, HBEGF, HJURP, HMGB2, ID2, IDH1, IFI30, IGF1R, IGF2BP2, INPP4A, ITGB5, JUN, KCNJ2, KCNN4, KIF22, KIT, KMT2D, KNTC1, LBR, LDLR, MAD1L1, MAD2L1, MAFB, MAP4, MAPK12, MAPK6, MCM2, MCM3, MCM4, MCM5, MCM6, MCM7, MIS18A, MKI67, MPDZ, MSH2, MTF2, MVK, MVP, MYBL1, MYH10, MYL4, MYO10, NCAPD3, NCAPH, NEK2, NFKB2, NOL3, NOTCH1, NPHP4, NPTX1, NUPR1, OAT, OMA1, ORAI2, OSGIN1, PAICS, PALLD, PCBP4, PCNA, PDGFA, PDLIM5, PDP1, PDS5A, PERP, PFKFB1, PHLDA1, PIK3CB, PIK3CD, PLK2, PMS2, POLA1, POLD1, POLD2, PPM1D, PRC1, PRELID1, PRIM1, PTPN6, PTTG1, RAB5A, RACGAP1, RAD51, RAD51AP1, RALY, RAMP2, RAN, RANGAP1, RB1, RBBP7, RBL1, RBM3, RBPJ, RECQL4, RELA, RFC1, RFC3, RFC4, RGS12, RLIM, RPE, RPS6KA1, RRM1, RRM2, SAT1, SERPING1, SESN1, SH3BP4, SIRT1, SIVA1, SKP2, SLC37A3, SMARCB1, SMC2, SMC4, SNAI2, SPC25, SPDL1, SPHK2, SRF, SRSF3, SUMO1, TAGLN2, TANK, TCF7L2, TFAM, TFB1M, THBS1, TMEM43, TNFAIP8, TNFSF10, TOP2B, TP53, TPM3, TRAF4, TSPO, TUBB, TULP4, TYMS, UBE2B, UBE2T, UHRF1, VCL, VEGFB, VRK1, WDHD1, WEE1, WNT5B, XPNPEP1, XPO1, YBX1, YWHAH, ZEB1, ZFP36, ZFP36L1, ZNF365

Column: mmc4.xlsx-Cluster2vs3-RB1_NS
Genes (28): ANGPT2, ASF1B, CCNE2, CDCA4, CDT1, COQ7, DNAJC11, DNMT1, E2F2, E2F5, EZH2, FOS, KIT, MCM2, MCM4, MCM5, MEF2C, NDUFS4, NFKB2, PCNA, PPT2, PTTG1, RAMP2, RBL1, TCF19, TP53, TYMS, ZEB1

Column: mmc4.xlsx-Cluster3vs4-E2F4_NS
Genes (97): ANLN, ASF1B, AURKB, BARD1, BCL2L11, CCNA2, CCNB2, CCNE1, CCNE2, CDC25C, CDC6, CDCA3, CDCA4, CDK1, CDK2, CDKN1A, CDKN2C, CENPA, CENPE, CENPO, CEP57, CHEK1, CHEK2, CKS1B, CKS2, DBF4, DHFR, DROSHA, DUT, E2F1, E2F2, E2F3, E2F8, ECT2, EIF2B2, EPAS1, EXOSC8, FANCD2, FDFT1, FEN1, FOXM1, GINS1, GMNN, H2AX, H2AZ1, HMMR, KIF22, KIF4A, MAD2L1, MCM3, MCM4, MCM5, MCM6, MKI67, MSH2, MYBL2, NASP, NDC80, NEK2, NPAT, NUCLEOLIN, OIP5, ORC1, PCNA, PLK1, POLA1, POLD1, PRC1, PRIM2, PSAT1, RAD51, RAD51AP1, RAD54L, RB1, RBBP8, RBL1, RFC2, RFC3, RFC4, RPA3, RRM1, RRM2, SKA2, SMC2, SMC4, STMN1, TK1, TMPO, TOP2A, TOP2B, TOPBP1, TPX2, TTK, UBE2C, UBE2T, UHRF1, WDR76

Column: mmc4.xlsx-Cluster3vs4-CDKN1A_5_637
Genes (98): ACTB, ANLN, APP, ARL6IP1, ASPM, ATAD2, AURKA, AURKB, BIRC5, BUB1, BUB1B, CASP3, CCL3L3, CCNA2, CCNB1, CCNE1, CDC20, CDC25B, CDC25C, CDC6, CDK1, CDKN1A, CDKN2A, CDKN3, CENPF, CEP55, CHAF1B, CHEK1, CIT, CKS1B, CLIC4, CXCL3, DLGAP5, DTL, E2F1, E2F2, E2F7, EXO1, FANCI, FOXM1, GRN, H2AX, H2AZ1, HJURP, HMGB2, IL1B, IL1R1, ITGB5, KIF20A, KIF2C, KNSTRN, KNTC1, LBR, MAD2L1, MCM2, MCM3, MCM4, MCM5, MCM6, MCM7, MIS18BP1, MKI67, MSN, MYBL2, NCAPD3, NUSAP1, ORC1, PBK, PCNA, PLK1, POLD1, PRC1, PTPRC, RACGAP1, RAD51, RB1, RBL1, RFC1, RFC4, RPA3, RRM1, SMC2, SMC4, SPAG5, SPDL1, STMN1, SUV39H1, TOP2A, TPX2, TTK, TYMS, UBE2C, UBE2T, UHRF1, VIM, WDHD1, XRCC6, YBX1

Column: mmc4.xlsx-Cluster3vs4-E2F1_5_477
Genes (123): ATAD2, ATM, AURKA, AURKB, BCL2L11, BIRC5, BOK, CASP3, CASP7, CCNA2, CCNB1, CCNB2, CCNE1, CCNE2, CCNF, CDC20, CDC25B, CDC45, CDC6, CDCA4, CDK1, CDK2, CDKN1A, CDKN2A, CDKN2C, CDKN2D, CEBPA, CFLAR, CHEK1, CHEK2, CLIC1, CSE1L, DBF4, DDAH2, DDIT3, DHFR, DNMT1, DUT, E2F1, E2F2, E2F3, E2F8, ECT2, EGR2, ENO2, EZH2, FANCD2, FBXO5, FEN1, FOXM1, GINS1, GMNN, HELLS, HMGB2, HMGN1, HNRNPD, KIF23, LTA4H, MAD2L1, MCM2, MCM3, MCM4, MCM5, MCM6, MCM7, MDC1, MSH2, MTBP, MYBL2, NDC80, NMI, NPAT, NR4A3, NUCLEOLIN, NUDC, NUSAP1, ORC1, PCNA, PDK4, PKNOX1, POLA1, POLD1, PPM1G, PRIM2, PRKAA2, PSAT1, RACGAP1, RAD51, RAD52, RAD54L, RAN, RB1, RBBP8, RBFOX2, RBL1, RFC2, RFC3, RFC4, RFC5, RPA2, RPA3, RRM1, RRM2, SIVA1, SMARCB1, SMC4, STK17B, STMN1, TFAM, THBS1, TK1, TOP2A, TOP2B, TOPBP1, TYMS, UHRF1, VEGFB, VIM, VRK1, WEE1, XRCC1, YARS1, ZNF22

Column: mmc4.xlsx-Cluster3vs4-TBX2_NS
Genes (47): ANLN, ASF1B, AURKA, AURKB, BUB1, CCNA2, CCNB1, CDC6, CDCA3, CDCA5, CDK1, CDKN1A, CDKN2A, CDKN2C, CDT1, CHAF1B, CHEK1, CKAP2, CKS1B, DDIT3, DNMT1, E2F1, E2F7, E2F8, EZH2, FOXM1, HAUS1, HELLS, LIG1, MAD2L1, MCM2, MCM4, MCM5, MCM6, MCM7, MXD3, NCAPD2, NCAPG2, PKMYT1, PLK1, PRC1, PRIM2, RBL1, SEPTIN10, SMC2, SRF, TIPIN

Column: mmc4.xlsx-Cluster3vs4-TP53_NS
Genes (284): ACACB, ACSF2, ACTB, ADA, AKT3, ALB, ALDOA, ANLN, ANXA1, APP, ARL6IP1, ARRB1, ARRB2, ASF1B, ASPM, ATAD2, ATL3, AURKA, AURKB, BCL2L11, BIK, BIRC5, BOK, BRCA2, BUB1, BUB1B, C1QC, CALU, CARD10, CARHSP1, CASP1, CASP3, CAV2, CCL3L3, CCL4, CCNA2, CCNB1, CCNB2, CCNE1, CCNE2, CCNF, CDC20, CDC25B, CDC25C, CDC34, CDC6, CDC7, CDK1, CDK2, CDKN1A, CDKN2A, CDKN2D, CDKN3, CDT1, CEBPA, CENPA, CENPE, CENPF, CEP55, CFLAR, CHEK1, CHEK2, CKAP2, CKS1B, CKS2, CLIC4, CMBL, COL18A1, COQ4, CSF1R, CSRP1, CTIF, CXCL10, CXCL3, DBF4, DCK, DDIAS, DDIT3, DDIT4L, DEK, DHFR, DLGAP5, DNMT1, DNMT3A, DRAM1, DSN1, DTYMK, DUT, E2F1, E2F2, E2F8, EGR2, EIF2B1, EPAS1, EPHA2, ESPL1, EXO1, EZH2, FAM3C, FANCI, FDFT1, FDXR, FEN1, FIGNL1, FKBP1B, FOXM1, FXYD3, GABPA, GADD45B, GATM, GLIPR1, GLS2, GMNN, GPD1, GPM6B, GPR157, GPR160, GPX3, GRB2, GSN, GSR, GTSE1, H2AX, H2AZ1, HJURP, HLA-DQA1, HMGB2, HMMR, ID1, ID2, IDH1, IFI30, IGF1R, IGF2BP2, IL1B, INPP4A, IRF5, IRF8, ITGA2B, ITGB5, KCNN4, KIF22, KIF23, KIFC1, KITLG, KMT2D, KNTC1, LAMA5, LBR, LDHA, LDLR, LSP1, MAD2L1, MAFB, MAP4, MAPK12, MCM2, MCM3, MCM4, MCM5, MCM6, MCM7, MELK, MIS18A, MIS18BP1, MKI67, MSH2, MST1, MTF2, MVK, MVP, MYBL1, MYBL2, MYH10, MYL4, MYO10, NCAPD3, NCAPG, NCAPH, NDC80, NEK2, NOL3, NOTCH1, NPHP4, NPTX1, NUSAP1, PAICS, PALLD, PBK, PCBP4, PCNA, PDLIM1, PDLIM5, PDP1, PDS5A, PFKFB1, PIK3CD, PLK1, PMS2, POLA1, POLD1, POLD2, PPM1D, PRC1, PRELID1, PRIM1, PSRC1, PTPN6, PTPRE, RAC2, RACGAP1, RAD51, RAD51AP1, RAD54B, RALY, RAN, RANGAP1, RB1, RBBP7, RBL1, RBM3, RBPJ, RECQL4, RELA, RFC1, RFC3, RFC4, RGS12, RLIM, RPS6KA1, RRM1, RRM2, SACK1D, SAT1, SESN1, SH3BP4, SIRT1, SIVA1, SKP2, SLC2A4, SLC37A3, SMARCB1, SMC2, SMC4, SPC25, SPDL1, SRF, SRSF3, STMN1, SULF2, SUMO1, TAGLN2, TCF7L2, TFAM, TFB1M, TGFBI, TGFBR2, THBS1, TMEM43, TNFAIP8, TNFSF10, TOP2A, TOP2B, TPM3, TPX2, TRAF4, TSPO, TTK, TUBB, TYMS, UBE2B, UBE2C, UBE2T, UHRF1, VEGFB, VIM, VRK1, WDHD1, WEE1, WNT5B, XPO1, YBX1, YWHAH, ZFP36L1

Column: mmc5.xlsx-Insulinoma-Unnamed_1
Caption: Foxm1, Ccna2, Ccnb1, Ccnb2, and Ccne2 and tumor suppressor genes Brca1, Brca2, or Bard1 (**Table S5**)  Table S5. Overlap between Human Dataset vs Genes Enriched in our Cluster 4, Related to Figure 3C
Genes (68): ADA, ALDH16A1, ANAPC5, ARRB1, ASF1B, ATAD2, BRCA1, BRCA2, BRIP1, C1orf159, CCDC34, CCHCR1, CCNA2, CCNB1, CENPF, CENPT, CHTF18, DHFR, DSCC1, DTL, DUT, E2F1, EZH2, FAM111A, FOXM1, GAS2L3, GINS1, GPC1, HAUS1, HAUS4, HELLS, IFIT2, ITPRIP, KIF15, KIF4A, LCP2, LMNB1, LRRC8C, MBOAT1, MCM7, MIS18A, MKI67, MSH2, NCAPG2, NDC80, NEURL1B, NUSAP1, PARPBP, PKN3, PMP22, POLD1, PRIM2, RAD51AP1, RBL1, RECQL4, RNASEH2B, SAMD14, SAPCD2, SIPA1, SKP2, SMTN, SPAG5, SPATA24, STK17B, TACC3, TMPO, TONSL, VANGL1

Column: mmc5.xlsx-Harmine-Unnamed_1
Genes (107): ARHGEF39, ASF1B, ASPM, ATAD5, AURKB, BARD1, BIRC5, BRCA1, BRCA2, BUB1, BUB1B, CALCB, CCNB2, CCNE2, CDC25C, CDC45, CDCA2, CDCA3, CDCA5, CDCA8, CDK1, CDKN3, CDT1, CENPA, CENPF, CENPH, CENPI, CENPK, CENPM, CEP55, CKAP2L, CKS2, CLSPN, DHFR, DLGAP5, DNA2, DSCC1, DTL, E2F1, E2F2, E2F8, ERCC6L, ESCO2, ESPL1, EXO1, EZH2, FAM111A, FANCA, FANCB, FANCI, FEN1, FOXM1, GAS2L3, GINS1, GTSE1, HELLS, HJURP, HMGB2, HMMR, IQGAP3, KIF11, KIF15, KIF4A, KIFC1, KNTC1, MAD2L1, MELK, MKI67, MXD3, MYBL1, NCAPG, NCAPH, NDC80, NEIL3, NEK2, NUSAP1, OIP5, PAQR4, PBK, PKMYT1, PLK4, POLQ, PRC1, RAD51, RAD51AP1, RAD54L, RECQL4, RMI2, RRM2, SAPCD2, SKA1, SKA3, SLC9A5, SPAG5, SPC24, TACC3, TCF19, TICRR, TOP2A, TTK, TYMS, UBE2C, UBE2T, WDR62, WEE1, YBX2, ZNF367

Column: mmc5.xlsx-Juvenile-Unnamed_1
Genes (19): BARD1, BRCA2, BUB1B, CENPE, DTL, EIF4A3, FGL1, HMGB2, IQGAP3, LMNB1, MKI67, NRM, NUSAP1, PRC1, PRR11, RRM2, STIL, STMN1, VANGL1
